Paper: PMC13381773
Source: Rummagene, which extracts columns of genes from supplementary tables. Genes are given as human symbols even where the study used another organism, and not in the table's order.

Column: 41467_2026_73322_MOESM4_ESM.xlsx-Figure_2-Unnamed_0
Genes (44): HS6ST2 CHST13 SULT1B1 HS3ST5 CHST12 NDST2 SULT1A3 SULT1C4 SULT1A4 HS3ST6 TPST1 CHST11 NDST3 CHST4 HS6ST3 SULT4A1 CHST3 CHST14 CHST6 SOX9 HS3ST4 SULT2B1 CHST2 SULT1C3 TPST2 HS3ST1 CHST5 HS3ST3B1 CHST9 NDST1 HS3ST3A1 HS6ST1 SULT1A1 CHST10 CHST7 SULT1C2 HS3ST2 SULT1A2 SULT6B1 HS2ST1 CHST15 CHST8 SULT1E1 CHST1

Column: 41467_2026_73322_MOESM4_ESM.xlsx-Figure_2-Unnamed_4
Genes (22): CHST12 CHST15 NDST3 CHST8 ACAN SULT6B1 HS3ST5 SULT4A1 HS2ST1 SULT1A2 NDST1 HS6ST2 TPST2 TPST1 CHST14 HS3ST4 CHST13 HS6ST1 CHST11 CHST9 CHST3 SULT2B1

Column: 41467_2026_73322_MOESM4_ESM.xlsx-Figure_2-Unnamed_8
Genes (22): NDST3 CHST11 HS3ST4 HS6ST1 NDST1 CHST15 TPST1 SULT6B1 SULT1A2 MMP3 HS3ST5 CHST12 CHST3 CHST13 SULT2B1 CHST9 SULT4A1 CHST8 CHST14 HS2ST1 HS6ST2 TPST2

Column: 41467_2026_73322_MOESM4_ESM.xlsx-Figure_2-Unnamed_12
Genes (22): NDST3 CHST12 CHST8 SULT1A2 NDST1 SULT4A1 CHST3 CHST9 HS6ST1 MMP13 SULT2B1 CHST11 CHST13 HS3ST5 TPST1 HS3ST4 CHST15 HS6ST2 HS2ST1 CHST14 SULT6B1 TPST2
